Paper: PMC5773626
Gene lists read by software from the paper's tables and supplementary files (Rummagene). Names were converted to human gene symbols, whatever the organism studied; row order is not kept.

Column: 41598_2018_19521_MOESM2_ESM.xls-S_Table_1-Supplementary_Table_1_Gene_expression_analysis_results_from_single-walled_carbon_nanotubes_SWCNT_and_graphene_oxide_GO
Caption: macrophages, we performed transcriptomics analyses following exposure for 6 h or 24 h to **1**  Supplementary Tables 1-2
Genes (51): CCL19 C1RL PDPN PIP GCH1 GBP5 SLC39A8 IDO1 PPBP MT1E EFCAB3 MAP1LC3A IL7R IL1A G0S2 ANKRD22 SPATC1 ENPP2 AQP9 HSD11B1 GJB2 MT1M CCL13 CXCL9 CASP5 CXCL6 WDR49 IL2RA TNFAIP6 AIM2 CXCL1 S100A8 GBP4 TREM1 GK3 CCL8 CXCL5 PDE6C CCL20 BMAL2 MARCO CCL7 CXCL10 MT1A CLEC4D CXCL11 CXCL13 S100A12 DUSP5 GBP1 ETV5

Column: 41598_2018_19521_MOESM2_ESM.xls-S_Table_1-Unnamed_1
Caption: macrophages, we performed transcriptomics analyses following exposure for 6 h or 24 h to **1**  Supplementary Tables 1-2
Genes (55): CXCL13 TREM1 SLC39A8 MT1E GJB2 MAP1LC3A CXCL1 CXCL9 MT1M CCL15 BMAL2 SPATC1 GK3 CCL7 EFCAB3 AQP9 GBP5 GCH1 HSD11B1 WDR49 PDPN CXCL10 GBP1 CCL19 S100A12 ENPP2 PIP ANKRD22 TNFAIP6 IL1A G0S2 IL7R CXCL6 CCL18 CXCL11 PDE6C IL2RA IDO1 CLEC4D CXCL5 H2AC14 S100A8 PPBP CCL23 DUSP5 CCL13 MARCO MT1A CCL8 CASP5 GBP4 CCL20 C1RL ETV5 AIM2

Column: 41598_2018_19521_MOESM2_ESM.xls-S_Table_2-Supplementary_Table_2_MsigDB_Canonical_Pathways_overlap_analysis_http_software_broadinstitute_org_gsea_msigdb
Caption: macrophages, we performed transcriptomics analyses following exposure for 6 h or 24 h to **1**  Supplementary Tables 1-2
Genes (49): CCL8 CXCL11 IL1A BMAL2 CASP5 IL2RA GCH1 CCL15 PDPN CCL23 CXCL9 MT1E GBP4 TNFAIP6 GK3 DUSP5 IL7R CXCL6 ENPP2 CXCL13 TREM1 CCL13 PPBP MAP1LC3A CCL7 CCL18 G0S2 CXCL5 ETV5 C1RL CCL19 SLC39A8 CXCL1 ANKRD22 MT1A GBP5 CCL20 AQP9 HSD11B1 CLEC4D MARCO MT1M CXCL10 GJB2 AIM2 SPATC1 S100A12 S100A8 GBP1
